Paper: PMC11870997
Source: Rummagene, which extracts columns of genes from supplementary tables. Genes are given as human symbols even where the study used another organism, and not in the table's order.

Column: 41598_2025_91640_MOESM1_ESM.pdf-0-gene_symbol
Genes (16): ALK, BRAF, BRD3, BRD4, EGFR, FGFR1, FGFR2, FGFR3, FGFR4, MET, NRG1, NTRK1, NTRK2, NTRK3, RET, ROS1
